Gene lists read by software from the paper's tables and supplementary files (Rummagene). Names were converted to human gene symbols, whatever the organism studied; row order is not kept.

Genes (192): FH, ERBB2, GCK, HK1, ROS1, OGDH, SDHA, NOX4, PDHA1, MAP2K1, HKDC1, HDAC3, IDH3G, KRAS, FASN, PRKAA2, BECN1, DLAT, EGFR, RBKS, SLC2A1, COG7, EDC3, PGLS, EGLN3, ENO2, GLS2, ACO2, NOXA1, MET, FLT3, SDHD, PDGFRA, SDHC, PDK4, ACLY, VHL, PLCG1, PKLR, OAZ3, PIK3CD, PRPS2, RPE, IDH3B, IDH3A, FOXO3, FBP1, TLK2, ENO3, SUCLA2, TP53, H6PD, TPI1, GBE1, RPIA, ALDOB, RPS6KB1, SUCLG1, ARNT, SAP130, DLST, ZC3H14, BPGM, MLST8, RPTOR, MYC, NOX5, IDH1, RICTOR, TSC1, NOXO1, PKM, ODC1, GSK3A, MDH1, SLC16A3, SUCLG2, FGFR1, IKBKB, GPI, PRKAB2, G6PC3, NRAS, PDGFRB, PRKCG, PFKP, RET, AKT3, VEGFA, ACO1, HIF1A, NTRK3, SLC5A2, MDH1B, SLC25A1, NOX1, EIF2B4, DLD, G6PC1, PPARGC1A, SLC38A2, JUN, MAPK1, LDHA, RAF1, PDGFC, KIT, CC2D1B, PLD2, PFKM, SLC2A2, EGLN1, PDHB, SP1, FGFR2, AKT1, SLC2A4, TKTL2, TSC2, SDHB, CAD, PRPS1, PDK1, PGAM1, ALDOC, NOX3, PDK3, SLC16A1, LDHB, PFKL, SLC2A3, PLD1, ENO1, HK2, SLC5A1, TIGAR, TALDO1, SLC7A5, EGF, SLC44A4, PDHA2, MAP2K2, PDP1, MTOR, PRKCB, PGAM2, PTEN, EGLN2, RAC1, PRKAB1, PDGFA, SF3A3, GYS1, OAZ2, SLC1A5, HK3, PRKAA1, PDP2, EPAS1, PDPR, NUBP1, MAPK3, SLC7A11, PDK2, FGFR3, RPS6KB2, NTRK1, HRAS, SIRT3, G6PD, MAPKAP1, IDH2, PGK1, GLS, MTMR14, SHMT1, SIRT6, PIK3CA, EIF4E2, PIK3CB, SCO2, MDH2, AKT2, CS, PRPF38A, GALM, TKT, RAC2, ALDOA, GPATCH3, EIF2AK3, EIF4EBP1
Column: BLOODA_ADV-2022-007825-mmc3.xlsx-Table_S3-Unnamed_1
Caption: Supplemental Figures

Genes (23): LIMD1, TRIM56, CYB5R2, PIM2, ITPKB, MAML3, TNFRSF13B, MME, WDR55, R3HDM1, UBXN4, MYC, NFKBIA, BCL2, CREB3L2, IRF4, MYBL1, CCDC50, SERPINA9, ASB13, ISY1, RAB29, S1PR2
Column: BLOODA_ADV-2022-007825-mmc3.xlsx-Table_S3-Unnamed_4
Caption: Supplemental Figures

Genes (180): ALDOC, RAC1, IDH2, PDHA2, ENO1, EGLN2, SLC7A5, PKLR, EGLN1, MYC, FGFR3, SLC16A1, NOXA1, SLC44A4, PRKAA2, RAF1, H6PD, PDHA1, NOX5, PRKCB, MLST8, CAD, ENO3, G6PD, MET, SCO2, PDK2, EIF2AK3, PDGFA, ALDOA, SLC1A5, EIF2B4, SDHB, CS, PDK4, PIK3CD, SLC16A3, PLD1, PIK3CB, MDH1B, EGF, SP1, TP53, DLAT, SDHD, SLC2A3, EIF4E2, GLS, NRAS, PFKM, TKT, NOX3, ACO2, NOX1, FBP1, IDH3G, TSC2, SUCLA2, SDHA, SLC38A2, KIT, VHL, PPARGC1A, NOX4, TPI1, NOXO1, GSK3A, PTEN, EGFR, IDH3B, FLT3, SUCLG1, ENO2, FOXO3, SLC2A2, ALDOB, RPE, PRPS1, LDHA, FASN, HK3, LDHB, AKT1, SUCLG2, IKBKB, EPAS1, SLC25A1, SDHC, GYS1, MTOR, ARNT, GLS2, BPGM, G6PC3, PGAM2, PGLS, PDK1, SLC5A2, SIRT6, FGFR2, TALDO1, TKTL2, MAPK1, PRKAA1, GALM, PGK1, DLD, PLCG1, SLC2A4, ROS1, PRKAB2, PDHB, DLST, PGAM1, TSC1, HRAS, PRKCG, KRAS, SIRT3, G6PC1, RPS6KB1, AKT2, EGLN3, ERBB2, MDH2, PDK3, PRKAB1, MAPK3, RPIA, AKT3, MDH1, GPI, PDGFRA, FGFR1, VEGFA, IDH3A, BECN1, RICTOR, NTRK1, RPTOR, PDP2, HKDC1, PFKL, HIF1A, SHMT1, TIGAR, RPS6KB2, PFKP, SLC5A1, ACO1, SLC2A1, GBE1, IDH1, HK2, RET, PDGFRB, PLD2, FH, PDGFC, PKM, NTRK3, PDPR, HK1, ACLY, JUN, PIK3CA, MAP2K1, RBKS, PRPS2, OAZ2, MAP2K2, PDP1, OAZ3, ODC1, GCK, RAC2, SLC7A11, OGDH, MAPKAP1, EIF4EBP1
Column: BLOODA_ADV-2022-007825-mmc3.xlsx-Table_S8-Supplemental_Table_S8_PFS_analysis_of_the_survival-related_genes
Caption: Supplemental Figures

Paper: PMC9979764
